Paper: PMC13754583 (part 1 of 2)
Source: Rummagene, which extracts columns of genes from supplementary tables. Genes are given as human symbols even where the study used another organism, and not in the table's order.

Column: 41588_2026_2785_MOESM3_ESM.xlsx-Supplementary_Table_4-Unnamed_11
Genes (150): ADAMTS1, ADORA3, AP2S1, APMAP, ASAH1, ATAD3A, ATAD3B, ATP10A, ATP6V1D, ATP6V1E1, BPNT1, BSDC1, C20orf204, CAPN15, CCDC88B, CCL4L1, CCR5, CCT4, CCZ1B, CEACAM21, CEP44, CEP89, CHCHD2, CHST11, CLU, CPA5, CRISPLD2, CSNK1A1, CST7, CTSA, CXCL16, CYB5R4, CYTIP, DAXX, EFTUD2, ELP5, ETV6, FCGR2B, FCGR3A, FFAR2, FN3KRP, FNBP4, FUZ, GAL3ST4, GEN1, GOLGB1, GSTM4, GTF2H2C, GTF2I, GTF3C4, H6PD, HFE, HLA-A, HMG20B, IER2, IL1RAP, IRF5, KANSL1, KCNN4, KLHL24, KRT23, LAT, LRRC37A2, LRRC59, LST1, MAN2C1, MCM7, MESD, METTL2B, MICOS10, MICOS10-NBL1, MKNK2, MRPL22, MRPS15, MX2, MYO15B, MYO1G, NAIP, NBPF1, NBPF10, NBPF15, NCR1, NDUFAF4, NDUFB1, NEURL2, NIPSNAP3B, NPEPPS, NPIPB3, NUDT13, NUMB, NUP42, PDCD5, PDE4DIP, PDPR, PFKFB4, PHB2, PLCB2, PLCB3, PLD2, PLEKHM2, PNRC1, POLI, POLR2J3, PPP5C, PROK2, PSMB8, PXN, RAP1GAP2, RBCK1, RBIS, RBM18, RHOF, RNASE2, RNASE3, RNF167, RPSA, RRP7A, SAP18, SEPTIN9, SHC1, SHLD1, SIRPG, SLC31A2, SMPDL3A, SNN, SOCS5, SPATA2L, SPIB, STARD5, STX4, SULT1A1, SULT1A2, TBC1D17, THOC3, TIFA, TLR4, TRAF7, TRMO, TUBG2, TUT7, UCP2, VNN2, VPS52, WDR19, XKR9, ZEB2, ZNF646, ZNF846, ZNG1E, ZNG1F

Column: 41588_2026_2785_MOESM3_ESM.xlsx-Supplementary_Table_5-Unnamed_11
Genes (72): ACOX1, AIF1, ARL5A, BAIAP3, BANK1, BTBD2, C1orf159, CCHCR1, CEP43, CIAO3, CLEC12A, CLEC1B, DDX51, DUSP14, ERICH1, FAM43A, FUZ, FZR1, HES4, HFE, HLA-A, HLA-B, HLA-C, HLA-DQA1, HLA-DQA2, HLA-DQB1, HLA-DRB1, HLA-DRB5, HLA-F, HSD17B11, HSD17B8, KLRC2, KLRC3, KLRK1, LDLRAP1, LRRC27, LRRC61, LSG1, METTL26, MFSD12, MRPL18, MRPL38, NAPG, PANK4, PNKP, POLI, POLR1H, PPP1R11, PPP3CA, PRPSAP1, PTOV1, REPIN1, RINT1, RNASET2, RPP21, SLC25A23, SOD2, STK32C, TADA2A, TBC1D17, TMEM94, TNF, TNFRSF14, TNK2, UNC13D, UNK, VARS2, WBP2, WHR1, WTAP, ZNF124, ZNF775

Column: 41588_2026_2785_MOESM3_ESM.xlsx-Supplementary_Table_6-Unnamed_4; 41588_2026_2785_MOESM7_ESM.xlsx-Fig_4e-Gene_Symbol; 41588_2026_2785_MOESM7_ESM.xlsx-Fig_4f-Gene_Symbol
Genes (56): ABCA7, ARG1, ARHGAP9, AVIL, C12orf75, C8G, CALHM6, CAPG, CBR1, CD36, CEP135, CHSY1, CKS2, CSRP1, CTSS, CYP1B1, DDX39A, DECR1, DEF8, ENGASE, GGA1, IQCE, KCNAB2, LGALS3BP, LGALS4, LILRA3, LIMS2, LTF, MCMBP, MT1F, MTERF2, MYL12B, NDST1, NIPAL2, NLRC3, OXA1L, PLIN2, PPA2, PPP1R14A, RAB11FIP4, RCBTB2, RNASEH2B, RPS13, RPS20, RSPH3, SERP1, SPG7, ST14, TMEM175, TNFSF13B, TOMM20, TXNDC12, UCP2, USP10, VOPP1, WLS

Column: 41588_2026_2785_MOESM3_ESM.xlsx-Supplementary_Table_7-Unnamed_6; 41588_2026_2785_MOESM3_ESM.xlsx-Supplementary_Table_9-Unnamed_2; 41588_2026_2785_MOESM3_ESM.xlsx-Supplementary_Table_10-Unnamed_4; 41588_2026_2785_MOESM8_ESM.xlsx-Fig_5-Gene_Symbol
Genes (27): ACKR1, ATP6V0B, C12orf43, CD226, CLCN6, CNOT9, COPZ1, F12, GGT1, HBA2, MTX1, MUC1, NFE2, NR2C2AP, NRBF2, OASL, PROCR, RHOF, SAMM50, SLC2A6, SUGP1, TBL2, TCN1, THBS3, TPM4, TRDMT1, TRIM46

Column: 41588_2026_2785_MOESM3_ESM.xlsx-Supplementary_Table_7-Unnamed_17
Genes (24): ACKR1, ATP6V0B, C12orf43, CLCN6, CNOT9, COPZ1, F12, GGT1, HBA2, MTX1, MUC1, NFE2, NR2C2AP, OASL, PROCR, RHOF, SAMM50, SLC2A6, SUGP1, TBL2, TCN1, THBS3, TRDMT1, TRIM46

Column: 41588_2026_2785_MOESM3_ESM.xlsx-Supplementary_Table_8-Unnamed_1
Genes (26): AFF4, ALDH9A1, BTN3A2, BTN3A3, CLEC2D, DDX56, KCNJ15, LAMP1, LRWD1, MARK3, MLX, MPG, MTMR6, MTURN, MYL12B, NR2C2, ORAI2, PBX2, PGM1, PIGV, POMZP3, RHBDD2, SPSB2, TBC1D10C, TTLL4, ZNHIT1

Column: 41588_2026_2785_MOESM4_ESM.xlsx-Fig_1d_inset-Gene_Symbol
Genes (9): CTSB, HLA-A, HLA-B, HLA-C, LILRB2, NCF1, RASSF2, RNASET2, SERPINA1

Column: 41588_2026_2785_MOESM5_ESM.xlsx-Fig_2c-Gene_Symbol
Genes (214): ABHD17A, ACADS, ACP5, AGO1, AGO2, ALDH3B1, AMN1, AP4B1, APH1A, APOBEC3B, ASCC2, ATG4B, ATMIN, BBS4, BECN1, BEST1, BICRAL, C11orf21, C1QTNF6, CCDC88B, CCL4L1, CCR7, CCZ1B, CD74, CD81, CDK10, CDK11A, CDK11B, CFL1, CLK2, CLN5, CLU, COG7, CROCC, CSNK1A1, CXCR1, CYFIP2, CYP20A1, DAPP1, DBNL, DCLRE1B, DHRS12, DHRS4, DHRS4L2, DNAJC30, DNMT1, DOCK2, DPH3, DPP4, DUSP1, DUSP7, DYNLL2, EEF1D, EIF1, EIF3G, ELOF1, ENGASE, ERMN, FAM153A, FCMR, FDPS, FFAR2, FOLR3, FTL, FUT5, GCHFR, GDF9, GLRX, GYPC, HAPLN3, HIC2, HLA-DRB1, HLA-DRB5, HOMEZ, HSBP1L1, HYI, IER5, IFI27L1, IL6R, IMP4, IMPA2, ITGAX, JADE1, JUND, KCNK7, KCNQ1, KIAA0753, KLHL8, KRT72, KRT73, LAIR1, LAIR2, LCN2, LPCAT1, LSM10, MACROH2A1, MAF, MATCAP1, MATR3, MCTP1, MGAT1, MIB2, MICB, MPPE1, MS4A1, MTA2, MUS81, NBPF1, NBPF14, NCDN, NCK1, NDUFA10, NDUFA11, NDUFA3, NIPA2, NLRC3, NMI, NOMO1, NOTCH2NLA, NQO2, NSFL1C, NUP155, NUP42, NUTM2D, P2RY11, PDE4DIP, PDPR, PES1, PFKL, PGAM2, PHYKPL, PIP4K2C, PIP4P1, PKN1, PLD2, PNP, POLR2J3, PPP1R18, PPP2R5B, PPP2R5C, PPP3CC, PREX1, PTGIR, PWWP2A, RAD50, RAP1GAP2, RASSF2, REEP5, RGCC, RIPOR2, RNASET2, ROCK1, RPL11, RRP15, RRP7A, RUVBL2, S1PR1, SCML4, SCYL1, SEPTIN8, SFPQ, SFT2D1, SHMT2, SIGLEC16, SIRAL2, SLC23A2, SLC25A35, SLC25A44, SLC2A3, SLC35E2B, SLC7A6, SLF1, SMPD4, SNAP29, SOCS3, SPIB, SPIN1, SPPL2B, SRSF2, SSB, STK10, SULT1A1, SULT1A2, SYNGAP1, TAF6L, TDRKH, TFPT, THOC3, TIMM17A, TIMM22, TMED9, TNFRSF25, TRIM10, TRIM38, TSPAN32, TTC1, TTC16, USB1, VDAC2, VPS25, VPS50, WASHC1, WDFY2, WIPI1, XRCC3, ZDHHC4, ZFP36L1, ZG16B, ZNF227, ZNF641, ZNF736, ZNG1B, ZNG1F, ZRANB2

Column: 41588_2026_2785_MOESM7_ESM.xlsx-Fig_4c-Gene_name
Genes (216): ACOX1, ADAMTS1, ADORA3, AIF1, AP2S1, APMAP, ARL5A, ASAH1, ATAD3A, ATAD3B, ATP10A, ATP6V1D, ATP6V1E1, BAIAP3, BANK1, BPNT1, BSDC1, BTBD2, C1orf159, C20orf204, CAPN15, CCDC88B, CCHCR1, CCL4L1, CCR5, CCT4, CCZ1B, CEACAM21, CEP43, CEP44, CEP89, CHCHD2, CHST11, CIAO3, CLEC12A, CLEC1B, CLU, CPA5, CRISPLD2, CSNK1A1, CST7, CTSA, CXCL16, CYB5R4, CYTIP, DAXX, DDX51, DUSP14, EFTUD2, ELP5, ERICH1, ETV6, FAM43A, FCGR2B, FCGR3A, FFAR2, FN3KRP, FNBP4, FUZ, FZR1, GAL3ST4, GEN1, GOLGB1, GSTM4, GTF2H2C, GTF2I, GTF3C4, H6PD, HES4, HFE, HLA-A, HLA-B, HLA-C, HLA-DQA1, HLA-DQA2, HLA-DQB1, HLA-DRB1, HLA-DRB5, HLA-F, HMG20B, HSD17B11, HSD17B8, IER2, IL1RAP, IRF5, KANSL1, KCNN4, KLHL24, KLRC2, KLRC3, KLRK1, KRT23, LAT, LDLRAP1, LRRC27, LRRC37A2, LRRC59, LRRC61, LSG1, LST1, MAN2C1, MCM7, MESD, METTL26, METTL2B, MFSD12, MICOS10, MICOS10-NBL1, MKNK2, MRPL18, MRPL22, MRPL38, MRPS15, MX2, MYO15B, MYO1G, NAIP, NAPG, NBPF1, NBPF10, NBPF15, NCR1, NDUFAF4, NDUFB1, NEURL2, NIPSNAP3B, NPEPPS, NPIPB3, NUDT13, NUMB, NUP42, PANK4, PDCD5, PDE4DIP, PDPR, PFKFB4, PHB2, PLCB2, PLCB3, PLD2, PLEKHM2, PNKP, PNRC1, POLI, POLR1H, POLR2J3, PPP1R11, PPP3CA, PPP5C, PROK2, PRPSAP1, PSMB8, PTOV1, PXN, RAP1GAP2, RBCK1, RBIS, RBM18, REPIN1, RHOF, RINT1, RNASE2, RNASE3, RNASET2, RNF167, RPP21, RPSA, RRP7A, SAP18, SHC1, SHLD1, SIRPG, SLC25A23, SLC31A2, SMPDL3A, SNN, SOCS5, SOD2, SPATA2L, SPIB, STARD5, STK32C, STX4, SULT1A1, SULT1A2, TADA2A, TBC1D17, THOC3, TIFA, TLR4, TMEM94, TNF, TNFRSF14, TNK2, TRAF7, TRMO, TUBG2, TUT7, UCP2, UNC13D, UNK, VARS2, VNN2, VPS52, WBP2, WDR19, WHR1, WTAP, XKR9, ZEB2, ZNF124, ZNF646, ZNF775, ZNF846, ZNG1E, ZNG1F

Column: 41588_2026_2785_MOESM7_ESM.xlsx-Fig_4d-Gene_Symbol
Genes (10): FCGR3A, FUZ, HLA-A, IRF5, KANSL1, NDUFAF4, PNKP, PPP3CA, PROK2, RINT1

Column: 41588_2026_2785_MOESM10_ESM.xlsx-Extended_Data_Fig_3e_right-Gene_Symbol
Genes (14): ACCS, ARL16, CAST, CD300A, CD300LB, CLEC12A, CLEC12B, EXT2, ITGB2, MMP25, PSD4, SH3TC1, SRP14, UBASH3A

Column: 41588_2026_2785_MOESM11_ESM.xlsx-Extended_Data_Fig_4b-Gene_Symbol
Genes (81): ABCA2, ARHGAP45, BAIAP3, CDPF1, CRAT, CRCP, DDT, DPH7, DTX2, EEF2, FAM153A, FPR1, FZR1, GPX4, HFE, HLA-A, HLA-DOB, HLA-DQA1, HLA-DQA2, HLA-DQB1, HLA-DQB2, HLA-DRA, HLA-DRB1, HLA-DRB5, HLA-F, IRF9, JMJD6, LDLRAP1, LMAN2, LMTK1, LPCAT1, LRRC61, MAN1B1, MASTL, METTL26, MFSD12, MGAM, MXD3, NAPG, NDOR1, NDUFAF8, NDUFS6, NFIC, NOD1, NSD1, OSCAR, PACS2, POLR1H, PPP1R11, PPP4R1, PPP5C, PSME2, PTPA, RAB11FIP4, RAB24, REPIN1, RPP21, RSPH3, SEC14L1, SIGLEC5, SIRAL2, SLC25A23, SLC2A6, SLX9, SMPD4, STX2, TMEM259, TRAPPC10, TRIM27, TRMU, TSR1, TTC38, UBA52, XXYLT1, ZDHHC20, ZFAND2A, ZFP57, ZNF429, ZNF525, ZNF761, ZNF775

Column: 41588_2026_2785_MOESM13_ESM.xlsx-Extended_Data_Fig_6a-Gene_Symbol
Genes (2419): A3GALT2, AAAS, AACS, AAGAB, AATF, ABCA1, ABCA5, ABCA7, ABCB10, ABCB8, ABCG1, ABHD12, ABHD4, ABHD5, ABI2, ABITRAM, ABLIM1, ABR, ABTB1, ACAA1, ACAD9, ACADS, ACAP1, ACAP2, ACKR3, ACP3, ACP5, ACSL1, ACSL3, ACSS2, ACTG1, ACTR3, ADA2, ADAM10, ADAM15, ADAM17, ADAM28, ADAM8, ADAMTSL4, ADARB1, ADAT1, ADCK2, ADCY3, ADCY4, ADGRE2, ADGRG1, ADGRG5, ADH5, ADI1, ADIPOR2, ADISSP, ADORA3, ADPGK, ADPRH, ADTRP, AEN, AFG3L2, AGPAT1, AGPAT3, AGRP, AGTPBP1, AGTRAP, AHCTF1, AHSP, AIF1, AIFM3, AIM2, AIMP1, AIRIM, AK3, AKAP19, AKNA, AKR1A1, AKR1B1, AKR7A2, AKT2, ALDH18A1, ALDH2, ALDH3B1, ALDOA, ALG1, ALG12, ALG5, ALKBH1, ALKBH3, ALKBH5, ALKBH7, ALOX5, ALS2CL, AMFR, AMIGO2, AMN1, AMPD3, AMZ2, ANAPC1, ANAPC16, ANAPC5, ANGPTL6, ANKFY1, ANKLE2, ANKRD11, ANKRD13A, ANKRD13C, ANKRD13D, ANKRD28, ANKS6, ANO8, ANO9, ANP32A, ANXA1, ANXA11, ANXA3, ANXA7, AOC3, AP1G1, AP1G2, AP1M2, AP2A1, AP2A2, AP2B1, AP2S1, AP4B1, AP5B1, AP5Z1, APAF1, APBA2, APBA3, APBB1, APH1B, APLP2, APOBEC3A, APOBEC3H, APOL2, APOL6, APPL2, APRT, AQP3, ARAP1, ARAP3, ARF5, ARFGAP1, ARFGAP3, ARG1, ARHGAP11A, ARHGAP17, ARHGAP33, ARHGAP45, ARHGAP9, ARHGEF11, ARHGEF18, ARID4A, ARK2N, ARL11, ARL4A, ARL6IP6, ARMC5, ARMC8, ARMH1, ARPC1A, ARPC1B, ARRDC3, ASB13, ASB8, ASCC2, ASGR1, ASPSCR1, ASTE1, ATAD3A, ATAD3B, ATF5, ATG16L2, ATG2B, ATG3, ATG4B, ATG4D, ATG9A, ATIC, ATL2, ATL3, ATMIN, ATOX1, ATP11A, ATP2A3, ATP5MC1, ATP5ME, ATP6V0B, ATP6V1A, ATP6V1B2, ATP6V1F, ATP6V1H, ATRIP, ATXN10, ATXN7, AUP1, AURKAIP1, AURKC, AVIL, B3GNT5, B4GALT1, BACE1, BACH1, BAG5, BAG6, BATF, BBLN, BCAP29, BCAS4, BCAT2, BCL2A1, BCL2L11, BCL3, BCLAF1, BDH1, BDP1, BEST1, BHLHE40, BID, BIN2, BIRC2, BKGD, BLTP3B, BLVRA, BMP2K, BMS1, BOLA1, BORA, BRAT1, BRD8, BRD9, BRI3, BRI3BP, BRMS1, BRWD1, BST1, BST2, BTBD1, BTG2, BTN2A2, BTN3A2, BTN3A3, BZW2, C11orf58, C12orf75, C14orf119, C14orf93, C15orf61, C19orf53, C1D, C1QA, C1QBP, C1RL, C1orf162, C1orf35, C2CD3, C2CD5, C2orf68, C2orf76, C2orf92, C3orf38, C4BPA, C5AR1, C5orf34, C6orf62, C8G, C8orf33, C8orf76, C9orf72, CA1, CA11, CABLES2, CACNA2D4, CACTIN, CACUL1, CALCOCO2, CALHM2, CALHM6, CAMK1, CAMK4, CAMP, CAND1, CAND2, CANT1, CAPG, CAPN1, CAPN15, CAPN2, CARD6, CARS2, CASD1, CASP1, CASP4, CASP8AP2, CBFA2T2, CBLB, CBLN3, CBR1, CC2D1A, CC2D1B, CCAR1, CCDC102A, CCDC125, CCDC137, CCDC142, CCDC17, CCDC174, CCDC25, CCDC28B, CCDC57, CCDC61, CCDC69, CCDC77, CCDC88B, CCDC88C, CCDC93, CCHCR1, CCL4, CCND2, CCND3, CCNDBP1, CCNE1, CCNI, CCNJL, CCNL2, CCNT2, CCNY, CCR7, CCRL2, CCZ1, CD163, CD1A, CD244, CD28, CD2BP2, CD300C, CD300E, CD33, CD36, CD3D, CD3E, CD4, CD40, CD44, CD46, CD52, CD53, CD59, CD72, CD74, CD8A, CD93, CD96, CDADC1, CDC26, CDC37, CDC42SE1, CDC42SE2, CDC73, CDIPT, CDK10, CDK11B, CDK20, CDK5RAP2, CDKN2D, CDR2, CEACAM1, CEACAM3, CEACAM4, CENPB, CENPN, CENPO, CENPQ, CENPT, CEP135, CEP164, CEP170, CEP20, CEP295, CEP78, CEP89, CFAP36, CFAP45, CHCHD2, CHCHD3, CHD1L, CHD4, CHID1, CHMP2B, CHMP7, CHP1, CHRAC1, CHST15, CHST2, CHSY1, CHTF18, CIC, CIDEB, CILK1, CINP, CIZ1, CKAP4, CKS2, CLC, CLCN7, CLDN15, CLDND2, CLEC2B, CLEC2D, CLEC4A, CLIC1, CLIC3, CLINT1, CLNS1A, CLPTM1, CLPTM1L, CLTB, CLU, CLUH, CMC2, CMTM2, CMTR1, CNKSR1, CNOT10, CNOT11, CNOT12, COCH, COG4, COG8, COL9A3, COLGALT1, COMMD2, COMMD4, COMMD6, COMMD7, COMMD8, COMMD9, COMT, COPB1, COPRS, COPS7A, CORO1B, COX11, COX15, COX18, COX5B, COX7A2L, COX7C, CPPED1, CPSF2, CPSF3, CPSF7, CPTP, CR1, CRBN, CRCP, CREB3L4, CREM, CRK, CRKL, CRNKL1, CRTAP, CRYL1, CSE1L, CSF3R, CSGALNACT2, CSNK1E, CSRP1, CST3, CST7, CSTA, CSTB, CSTF2T, CTBS, CTDSP2, CTNNBL1, CTNS, CTSB, CTSS, CTSW, CTSZ, CTU2, CUEDC1, CUL1, CUL4A, CUTC, CUX1, CXCR1, CXCR2, CYB5D1, CYB5D2, CYB5R4, CYBC1, CYFIP1, CYP1B1, CYP2D7, CYP2U1, CYP4F12, CYTH4, D2HGDH, DAD1, DALRD3, DAP, DAPK3, DARS1, DAZAP1, DBI, DBNDD1, DCAF10, DCAF15, DCAF5, DCAF6, DCHS1, DCLRE1A, DCP1A, DCTD, DCTN3, DDAH2, DDOST, DDX17, DDX20, DDX21, DDX24, DDX39A, DDX49, DDX6, DDX60L, DEAF1, DECR1, DEDD2, DEF8, DEGS1, DELE1, DENND10, DENND1C, DENND2D, DENND3, DERA, DFFB, DGAT1, DGAT2, DGCR2, DGCR6L, DGKA, DGLUCY, DHFR, DHFR2, DHPS, DHRS13, DHRS7, DHTKD1, DHX37, DIAPH1, DIP2B, DIS3L, DLEC1, DLST, DMAC2L, DMTN, DNAJA1, DNAJB1, DNAJC10, DNAJC15, DNASE1, DNASE1L2, DNMT1, DNPEP, DNTTIP1, DOCK2, DOCK5, DOCK8, DOK1, DORIP1, DPH2, DPM1, DPP7, DPP9, DPY19L4, DRAM1, DRC9, DROSHA, DTD1, DTNBP1, DTWD1, DTX2, DUS1L, DUSP1, DUSP23, DUSP3, DUT, DVL1, DYNC1LI2, DYNC2LI1, DYNLL1, DYNLL2, DYNLRB1, DYNLT1, DYSF, E2F5, ECHDC1, ECHDC2, ECHDC3, ECHS1, ECPAS, EDEM1, EDEM3, EEF1D, EFCAB14, EFEMP2, EFR3A, EFTUD2, EGR1, EIF1, EIF1B, EIF3A, EIF3C, EIF3D, EIF3F, EIF3K, EIF3L, EIF4A2, EIF4H, ELAC2, EMB, EMC10, EMC4, EMILIN2, ENDOD1, ENGASE, ENHO, ENKD1, ENO2, ENPP5, ENTPD6, EP300, EPB41, EPHA1, EPHX1, ERGIC3, ERLIN1, ERMAP, ERMARD, ERMN, ERO1B, ERP29, ERP44, ESD, ESS2, ESYT1, ESYT2, ETHE1, EVA1B, EWSR1, EXO5, EXOC1, EXOC3, EXOC6, EXOC8, EXOG, EXOSC2, EXOSC9, EYA3, EZH1, EZR, F11R, FAAH, FADS3, FAHD2B, FAM111A, FAM114A2, FAM117A, FAM117B, FAM120A, FAM120B, FAM149B1, FAM162A, FAM168B, FAM193B, FAM53C, FAM76B, FAM78A, FAM89A, FAM8A1, FANCD2, FAU, FBP1, FBXL16, FBXO44, FBXO45, FBXO6, FBXW5, FBXW9, FCGR2A, FCGR2B, FCGR3A, FCGR3B, FCHSD1, FCMR, FCN1, FCRL1, FCRL6, FCSK, FDPS, FERMT3, FERRY3, FES, FEZ2, FFAR2, FGD3, FGFBP2, FGFR1OP2, FGFRL1, FGL2, FGR, FHIP2B, FIS1, FKBP4, FKBP5, FLI1, FLII, FLOT2, FMNL1, FNBP4, FNDC3A, FOLR3, FOS, FOSL2, FOXN2, FOXO3, FOXRED1, FPGS, FRA10AC1, FRMD8, FRY, FSCN1, FUCA2, FUT7, FXN, FYB1, GAA, GAB1, GAB2, GABPB2, GALNS, GALNT2, GALNT3, GAPDH, GAPT, GARIN1A, GAS6, GAS7, GATD3, GBA1, GBP1, GBP2, GBP4, GCA, GCH1, GDF9, GDI2, GFI1B, GFOD2, GGA1, GGA3, GGCT, GGH, GGT7, GHDC, GID4, GIMAP1, GIMAP4, GIMAP6, GIT2, GLB1, GLIPR2, GLOD4, GLRX2, GLRX3, GLTP, GMFG, GMPR, GMPR2, GNA12, GNA13, GNB2, GNG11, GNGT2, GNPDA2, GNPTG, GNS, GOLGA7B, GOLGA8A, GOLM1, GOLM2, GOLT1B, GORASP1, GOSR1, GPA33, GPAA1, GPBAR1, GPBP1L1, GPCPD1, GPI, GPN1, GPR108, GPR132, GPR155, GPR162, GPR183, GPR20, GPRIN3, GPX3, GPX4, GRN, GRSF1, GSAP, GSDMD, GSPT1, GSR, GSTK1, GSTO1, GSTP1, GTF2B, GTF2H2, GTF3A, GTF3C5, GTF3C6, GTPBP3, GUCD1, GUSB, GYG1, GYPC, GYS1, GZMB, GZMH, H3-5, H3C10, H6PD, HACD3, HADHA, HAPLN3, HAPSTR1, HASPIN, HAUS1, HAUS5, HBA1, HBA2, HBM, HBQ1, HCLS1, HCST, HDAC1, HDC, HDDC3, HDGF, HDHD2, HDHD3, HDLBP, HEATR5B, HEATR9, HEBP1, HEBP2, HELB, HELZ2, HEMK1, HEMK2, HEXB, HFE, HIGD1A, HINT1, HINT3, HIPK3, HK1, HLA-A, HLA-DMA, HLA-DMB, HLA-DOA, HLA-DOB, HLA-DPB1, HLA-DQA2, HLA-DQB2, HLA-DRA, HLA-DRB1, HM13, HMG20B, HMGA1, HMGB1, HMGB2, HMGCL, HMGN1, HMGN3, HMOX2, HNRNPH1, HNRNPM, HNRNPU, HOPX, HP1BP3, HPS5, HPS6, HPSE, HS1BP3, HSD17B8, HSDL2, HSP90AB1, HSP90B1, HSPA1A, HSPA1B, HSPA1L, HSPA8, HTRA2, HTT, IAH1, IARS2, ICAM2, ICAM3, ID3, IDI1, IDO1, IER2, IFI16, IFI35, IFI44, IFIH1, IFIT1B, IFITM2, IFNAR1, IFNLR1, IFRD1, IFT122, IFT22, IFT27, IFT46, IGF2R, IGFBP3, IGSF6, IGSF8, IK, IL10, IL11RA, IL12RB1, IL17RA, IL1R2, IL27RA, IL2RA, IL2RB, IL32, IL7R, ILF3, IMMP1L, IMMT, IMP4, IMPDH1, IMPDH2, INF2, INHBB, INIP, INO80E, INPP5K, INPPL1, INTS1, INTS3, INTS4, IP6K1, IPO5, IQCE, IQSEC1, IRAK3, IRF1, IRF2, IRF8, ISCA1, ISG15, ISYNA1, ITCH, ITGAE, ITGAL, ITGAX, ITGB1BP1, ITGB2, ITM2B, ITPK1, ITSN2, IZUMO4, JAML, JMJD1C, JMJD6, JOSD1, JSRP1, JTB, JUNB, KANSL3, KARS1, KAT2B, KATNA1, KATNBL1, KATNIP, KCMF1, KCNAB2, KCNH3, KCNJ15, KCNK6, KCTD10, KCTD12, KCTD20, KCTD21, KDM1A, KDM8, KDSR, KIAA0040, KIAA0319L, KIAA0513, KIAA1191, KIAA1586, KIF21B, KIFBP, KIFC2, KLC2, KLF10, KLF13, KLF3, KLHL12, KLHL18, KLHL22, KLHL28, KLHL36, KLHL42, KLHL9, KLRD1, KLRF1, KPNA1, KPNB1, KPTN, L3HYPDH, LAIR1, LAMP1, LAMTOR1, LAPTM4A, LARP4B, LARP7, LAT2, LATS1, LCMT2, LCP1, LDAF1, LDB1, LEF1, LENG8, LFNG, LGALS1, LGALS3, LGALS3BP, LGALS4, LGALS8, LIAS, LIG1, LIG4, LILRA3, LILRA5, LILRB4, LIMS2, LIN7A, LIX1L, LLGL1, LMAN2, LMF2, LMNA, LNPK, LOC102723407, LOXL3, LPCAT1, LPCAT2, LPXN, LRCH4, LRFN1, LRRC24, LRRC37A2, LRRC45, LRRC47, LRRC8A, LRRFIP1, LSM14B, LTA4H, LTBP4, LTF, LUC7L, LUC7L3, LXN, LY6G5C, LY96, LYAR, LYL1, LYN, LYRM2, LYSMD3, LZTR1, MACROH2A1, MAD2L2, MADD, MAF1, MAL, MAML1, MAN1B1, MAN2A1, MAN2B2, MANBA, MANSC1, MAP1S, MAP2K2, MAP2K3, MAP3K2, MAP3K3, MAP3K4, MAP3K6, MAP4K2, MAPK1, MAPK1IP1L, MAPK8IP3, MAPKAPK3, MARCHF6, MARCKSL1, MARF1, MARK3, MAST3, MAT2A, MATK, MBD6, MBOAT1, MBOAT2, MBOAT7, MCEMP1, MCM3AP, MCM5, MCMBP, MCUB, MCUR1, MDC1, MDM2, MED15, MED17, MEFV, MEGF6, MEGF9, METAP2, METTL14, METTL16, METTL18, METTL23, METTL8, METTL9, MFNG, MFSD1, MFSD12, MGA, MGAM, MGAT4B, MIB1, MICB, MICU1, MIIP, MIOS, MITD1, MKS1, MLF2, MLKL, MLX, MMP14, MMP25, MMP9, MNDA, MNMIP1, MNT, MOB2, MOB3A, MORC3, MOSMO, MOV10, MPC1, MPG, MPHOSPH8, MPIG6B, MPLKIP, MPPE1, MPST, MPV17, MPZ, MR1, MRFAP1L1, MRI1, MRM2, MRM3, MRNIP, MROH6, MRPL1, MRPL11, MRPL15, MRPL20, MRPL24, MRPL3, MRPL33, MRPL36, MRPL39, MRPL40, MRPL41, MRPL44, MRPL45, MRPL50, MRPL52, MRPL55, MRPS15, MRPS21, MRPS30, MRPS5, MS4A1, MS4A6A, MSH6, MSRB1, MT1F, MTARC1, MTCH1, MTERF2, MTIF2, MTLN, MTMR10, MTMR14, MTMR4, MTREX, MTRFR, MX2, MXD4, MYADM, MYBL1, MYBPH, MYCBP2, MYG1, MYH9, MYL12A, MYL12B, MYL4, MYL5, MYL6B, MYLIP, MYO15B, MYO19, MYO1C, MYO1F, MYO1G, MYO7B, MZB1, MZT2B, N4BP2L2, NAA16, NABP1, NACA, NADK, NADK2, NADSYN1, NAE1, NAGA, NAGPA, NAGS, NAIF1, NAIP, NAMPT, NANS, NAPA, NARF, NASP, NAT1, NAXE, NBEAL2, NBN, NBPF15, NBPF9, NCAPD2, NCDN, NCF1, NCKAP5L, NCLN, NCR1, NCR3, NDE1, NDEL1, NDOR1, NDRG2, NDRG3, NDST1, NDUFA2, NDUFA6, NDUFAF3, NDUFB1, NDUFB4, NDUFB6, NDUFS8, NECAB2, NEDD1, NEDD9, NEIL2, NEK3, NEK4, NEK8, NELFB, NELL2, NEMP1, NENF, NEU1, NF1, NFU1, NFYA, NFYB, NHERF1, NIBAN3, NINJ2, NIPA2, NIPAL2, NIPSNAP3A, NISCH, NKG7, NLE1, NLRC3, NLRP1, NLRP3, NLRX1, NMB, NME3, NME6, NMUR1, NOA1, NOC2L, NOD1, NOG, NOL12, NOL7, NOMO1, NOP14, NOP53, NOTCH1, NPC1, NR1H2, NRBF2, NRBP2, NRDC, NSUN3, NT5C, NT5DC1, NT5DC4, NT5M, NTAN1, NTNG2, NUCB1, NUCB2, NUDT1, NUDT12, NUDT13, NUDT17, NUDT3, NUDT4, NUMBL, NUP107, NUP153, NUP155, NUP160, NUP210, NUP214, NUP85, NUP93, NXPE3, OAS1, OAS2, OAT, OAZ1, OAZ2, OCIAD1, OCIAD2, OGFOD1, OGFRL1, OPRL1, OR2W3, ORAI2, ORMDL1, OSBPL3, OSBPL8, OSBPL9, OTUD1, OXA1L, OXER1, P2RX7, P3H1, P3H3, P4HTM, PABPC1, PABPC1L, PABPN1L, PACS2, PACSIN2, PAF1, PAFAH1B2, PAFAH1B3, PAG1, PAIP2, PANK3, PANK4, PAPOLG, PAQR4, PAQR7, PARL, PARP1, PARP12, PARP14, PARP15, PARP16, PARP2, PARP8, PARP9, PAXBP1, PBX2, PBX4, PBXIP1, PCBD2, PCBP1, PCGF5, PCK2, PCMTD2, PCNP, PCNT, PCNX3, PCSK7, PDCD10, PDCD11, PDCD4, PDCD7, PDE4A, PDE7A, PDHB, PDK2, PDLIM2, PDPK1, PEAR1, PELI2, PERP, PEX11B, PEX16, PFAS, PFDN5, PFKFB4, PFKL, PFKM, PGBD2, PGD, PGLS, PGM1, PGP, PGS1, PHAF1, PHB1, PHB2, PHC2, PHF1, PHF11, PHF12, PHRF1, PHTF1, PHYH, PI4KA, PI4KB, PIAS2, PIAS3, PIGG, PIGX, PIH1D1, PIK3R6, PIKFYVE, PILRA, PIM3, PIP4K2A, PIP4P2, PIP5K1C, PITPNC1, PKD2, PKM, PKN2, PLA2G7, PLAAT2, PLAAT4, PLAU, PLAUR, PLBD1, PLCG2, PLCL2, PLEK, PLEKHB1, PLEKHB2, PLEKHG4, PLEKHM2, PLGLB1, PLIN2, PLIN3, PLIN4, PLIN5, PLK2, PLK3, PLK4, PLXDC1, PLXND1, PM20D2, PMM1, PMM2, PMPCA, PMVK, PNKP, PNMA1, PNO1, PNOC, PNP, PNPLA2, PNPLA8, PNRC2, POGLUT1, POLD1, POLE, POLG, POLR2A, POLR2D, POLR2E, POLR2L, POLR3C, POLR3E, POLR3GL, POLRMT, POM121, POT1, PPA2, PPIB, PPID, PPIF, PPIL2, PPM1A, PPM1F, PPM1N, PPP1R12B, PPP1R12C, PPP1R14A, PPP1R14B, PPP1R21, PPP1R3B, PPP2R1A, PPP3CC, PPP4R2, PPRC1, PRAM1, PRCC, PRCP, PRDM4, PREX1, PRF1, PRKAG2, PRKAR2B, PRKCD, PRKCSH, PROCR, PROK2, PRPF3, PRPF6, PRR7, PRRT2, PRSS36, PRSS41, PRXL2A, PRXL2C, PSAP, PSEN1, PSMA7, PSMB10, PSMC3IP, PSMC6, PSMD7, PSMD8, PSME1, PSPC1, PSRC1, PSTPIP2, PTAR1, PTCD3, PTDSS2, PTMS, PTPN18, PTPN22, PTPN4, PTPN6, PTPN7, PTTG1IP, PUM2, PXYLP1, PYCARD, PYGL, PYROXD1, PYURF, QKI, QPCT, QTRT1, R3HCC1L, RAB11FIP2, RAB11FIP4, RAB27A, RAB29, RAB2B, RAB34, RAB36, RAB3D, RAB4A, RAB8A, RABAC1, RABEPK, RABL2A, RABL2B, RAC1, RAC3, RACK1, RAD23A, RAD9A, RAF1, RALA, RALGAPA2, RALGAPB, RALGPS2, RALY, RANBP1, RANGRF, RAPGEF1, RASA3, RASAL3, RASL11A, RASSF1, RASSF3, RBCK1, RBFOX2, RBM23, RBM25, RBM39, RBM48, RBM8A, RBP7, RCAN1, RCAN3, RCBTB2, RCC1, RCC2, RCN2, RCOR1, RDH10, REC8, RECQL, REEP3, RELCH, RELL1, RELL2, REM2, REPS1, RETN, RETREG2, RETREG3, REXO2, RFC1, RFK, RFXANK, RGCC, RGL2, RGL4, RGS14, RGS3, RHBDD2, RHOC, RHOT2, RIGI, RIN1, RING1, RINL, RIOK3, RMDN1, RMND1, RNASE2, RNASEH2B, RNF115, RNF121, RNF130, RNF135, RNF167, RNF170, RNF185, RNF216, RNF40, RNH1, RNPC3, RNPEP, ROMO1, RPA1, RPAP2, RPF1, RPL10A, RPL13, RPL13A, RPL17, RPL18, RPL18A, RPL19, RPL21, RPL22L1, RPL23A, RPL24, RPL26L1, RPL27, RPL29, RPL3, RPL34, RPL35, RPL36, RPL37, RPL37A, RPL38, RPL41, RPL7, RPL7L1, RPL9, RPLP0, RPLP1, RPLP2, RPN1, RPS13, RPS14, RPS15, RPS17, RPS19, RPS2, RPS20, RPS24, RPS25, RPS26, RPS27L, RPS3, RPS3A, RPS6, RPS6KB2, RPS7, RPS8, RPUSD1, RRP7A, RSAD2, RSL1D1, RSPH3, RTCA, RTF2, RTRAF, RUSF1, S100A11, S100A5, S100A6, SAMD3, SAMD4B, SAMD9L, SAMHD1, SAMSN1, SBF1, SBNO2, SCAF11, SCAF8, SCAMP3, SCAP, SCARB1, SCIMP, SCLT1, SCPEP1, SDCBP, SDF2L1, SDF4, SDHB, SEC11A, SEC11C, SEC13, SEC14L1, SEC23A, SEC31A, SEC61A2, SECISBP2, SEH1L, SEL1L, SELENBP1, SELENOK, SELENOM, SELENOT, SELENOW, SELP, SELPLG, SEPHS2, SERINC3, SERP1, SERPINB1, SERPINH1, SESN2, SESN3, SETD3, SETD6, SETD7, SETD9, SETX, SF3A3, SF3B3, SF3B4, SF3B5, SFT2D2, SFXN3, SFXN4, SGK1, SGSM2, SGTA, SH2B3, SH2D3C, SH3BP5, SH3BP5L, SH3D19, SH3GLB2, SH3TC1, SHARPIN, SHFL, SHISA5, SHLD1, SHOC2, SHPRH, SIAE, SIAH2, SIGLEC1, SIGLEC10, SIGLEC8, SIGLEC9, SIN3B, SIPA1, SIRT3, SIVA1, SLA, SLAMF6, SLAMF7, SLC11A1, SLC12A6, SLC16A3, SLC16A5, SLC17A9, SLC18B1, SLC19A1, SLC1A7, SLC20A1, SLC25A15, SLC25A22, SLC25A24, SLC25A30, SLC25A39, SLC25A42, SLC25A44, SLC26A11, SLC27A1, SLC27A3, SLC27A4, SLC29A1, SLC2A3, SLC2A4RG, SLC2A6, SLC30A9, SLC31A2, SLC33A1, SLC35E3, SLC35H1, SLC36A4, SLC37A1, SLC37A2, SLC37A3, SLC39A10, SLC39A13, SLC39A4, SLC39A6, SLC3A2, SLC44A1, SLC45A3, SLC46A3, SLC4A1, SLC4A1AP, SLC4A2, SLC66A1, SLC66A2, SLC66A3, SLC68A1, SLC6A12, SLC7A7, SLC8B1, SLFN11, SLMAP, SLX9, SMAD2, SMAP2, SMARCA4, SMARCC1, SMARCD3, SMC2, SMC6, SMG9, SMIM14, SMIM19, SMIM20, SMOX, SMPD4, SMURF1, SMURF2, SMYD2, SNAP23, SNAP29, SNAPC2, SNAPC4, SNAPIN, SND1, SNN, SNRNP200, SNRNP35, SNRNP48, SNRNP70, SNRPA, SNRPB2, SNRPD3, SNRPE, SNX10, SNX11, SNX13, SNX14, SNX18, SNX22, SNX3, SNX33, SNX5, SNX6, SOCS3, SOCS4, SOD1, SORL1, SORT1, SOX15, SOX8, SP110, SP140L, SP3, SPACA9, SPAG9, SPG11, SPG21, SPG7, SPINT1, SPMIP8, SPOUT1, SPPL2A, SPR, SPRYD3, SPSB2, SPTBN1, SPTLC2, SREBF2, SRGAP2, SRI, SRPK2, SRSF2, SRSF8, SS18L2, SSR1, SSR2, SSU72, ST14, ST3GAL1, STAB1, STAC3, STAP1, STARD3, STARD3NL, STAT2, STING1, STK11, STK11IP, STK16, STK17A, STK24, STK38L, STK4, STMN3, STRN4, STX10, STX11, STX17, STX3, STXBP2, SUCLG2, SUGT1, SUMO3, SUN2, SUOX, SUPT20H, SUPT5H, SURF1, SUSD2, SUSD6, SVBP, SVIP, SYNGR1, SYNJ1, SYTL1, SYTL3, SYVN1, TAF13, TAF1D, TALDO1, TANGO2, TAOK3, TAPBPL, TARS1, TARS3, TAS1R3, TATDN1, TBC1D10C, TBC1D13, TBC1D17, TBC1D23, TBC1D3F, TBC1D7, TBC1D9, TBC1D9B, TBCE, TBP, TBPL1, TCEA1, TCEA2, TCF19, TCF20, TCF3, TCF7, TCHP, TCIRG1, TCL1A, TCP1, TCTA, TDP2, TECR, TEDC1, TEP1, TERF2IP, TES, TESC, TESK2, TESPA1, TFB1M, TFB2M, TFG, TGFB3, TGFBR2, THAP11, THAP7, THBD, THEM4, THG1L, THOC5, THOC7, THOP1, THUMPD1, TIMELESS, TIMM21, TIMM22, TIMM29, TIMM50, TIMMDC1, TIPARP, TIPE1, TIPRL, TJAP1, TLE3, TLN1, TLR10, TLR2, TLR5, TMA7, TMBIM1, TMC6, TMCC1, TMCO4, TMED1, TMED3, TMEM101, TMEM109, TMEM116, TMEM120A, TMEM128, TMEM134, TMEM154, TMEM156, TMEM161A, TMEM175, TMEM176A, TMEM176B, TMEM18, TMEM181, TMEM186, TMEM191C, TMEM208, TMEM214, TMEM219, TMEM229B, TMEM38A, TMEM41B, TMEM43, TMEM45B, TMEM60, TMEM63A, TMEM69, TMEM70, TMEM71, TMEM86A, TMEM87B, TMF1, TMT1A, TMUB2, TMX1, TNFAIP2, TNFRSF10A, TNFRSF10C, TNFRSF14, TNFRSF17, TNFRSF1A, TNFRSF1B, TNFRSF25, TNFRSF9, TNFSF10, TNFSF13B, TNFSF14, TNIP2, TNK2, TNPO1, TNS1, TOE1, TOM1, TOMM20, TONSL, TOP1, TOP1MT, TOP3A, TOP3B, TOR2A, TOR3A, TPCN2, TPI1, TPM3, TPM4, TPMT, TPR, TPRG1L, TPRN, TPT1, TRAF3IP2, TRAF5, TRAF7, TRAK1, TRAPPC14, TRAPPC2L, TRAPPC6A, TRAPPC8, TREML1, TRIB2, TRIB3, TRIM10, TRIM13, TRIM22, TRIM32, TRIM4, TRIM5, TRIM52, TRIM58, TRIM62, TRIM69, TRIOBP, TRIP12, TRIP4, TRIR, TRMT1, TRMT11, TRMT2A, TRMU, TRNAU1AP, TRPC4AP, TRPM2, TRPT1, TRPV2, TSC1, TSC2, TSEN15, TSEN2, TSPAN17, TSPAN2, TSPAN3, TSPAN31, TSPAN4, TSR1, TTC14, TTC21A, TTC31, TTC38, TTC9, TTI2, TTYH2, TUBA1B, TUBB1, TUBG2, TUBGCP2, TUBGCP3, TUBGCP5, TUBGCP6, TUT7, TXN, TXN2, TXNDC11, TXNDC12, TXNDC15, TXNDC17, TXNIP, TYK2, TYSND1, TYW5, UBA52, UBALD1, UBAP1L, UBASH3A, UBB, UBC, UBE2B, UBE2D3, UBE2E1, UBE2J1, UBE2Q2, UBE3A, UBE3B, UBE3C, UBL7, UBN1, UBR2, UBR4, UBXN1, UBXN8, UCK1, UCN, UCP2, UEVLD, UFC1, UFD1, UFSP2, UGCG, UGDH, UGP2, UHMK1, UIMC1, UNC13D, UNC45A, UPF1, UPF2, UPP1, UQCRB, UQCRC2, URB1, URI1, UROS, USP10, USP24, USP36, USP39, USP4, USP48, USP7, VAMP5, VARS1, VCL, VDAC3, VENTX, VEZF1, VMA22, VMP1, VOPP1, VPS13A, VPS16, VPS28, VPS33B, VPS36, VPS37B, VPS41, VPS4A, VPS51, VPS54, VPS8, VRK3, VTI1B, WASF2, WASHC2C, WASHC5, WBP1L, WBP2, WDFY2, WDFY3, WDR1, WDR3, WDR36, WDR47, WDR53, WDR74, WDR83, WDR83OS, WDR91, WDR97, WLS, WRAP73, WSB2, WTAP, WWP1, XAF1, XKR8, XPC, XPO7, YAF2, YDJC, YEATS2, YIF1A, YIF1B, YIPF4, YJU2B, YRDC, YTHDC1, YY1AP1, ZBP1, ZBTB45, ZC3H18, ZC3H4, ZC3H6, ZCCHC4, ZCCHC8, ZCRB1, ZDHHC12, ZDHHC16, ZDHHC21, ZDHHC24, ZDHHC8, ZFAND1, ZFAND2B, ZFAND4, ZFP28, ZFP36, ZFYVE21, ZMAT5, ZMYM2, ZMYM5, ZMYND10, ZNF101, ZNF106, ZNF107, ZNF117, ZNF132, ZNF140, ZNF143, ZNF155, ZNF160, ZNF202, ZNF207, ZNF217, ZNF227, ZNF254, ZNF256, ZNF267, ZNF276, ZNF277, ZNF28, ZNF317, ZNF341, ZNF350, ZNF354A, ZNF383, ZNF384, ZNF385A, ZNF394, ZNF418, ZNF431, ZNF432, ZNF439, ZNF440, ZNF444, ZNF451, ZNF480, ZNF487, ZNF511, ZNF518A, ZNF529, ZNF561, ZNF592, ZNF598, ZNF614, ZNF638, ZNF641, ZNF672, ZNF699, ZNF7, ZNF701, ZNF718, ZNF737, ZNF75A, ZNF766, ZNF77, ZNF792, ZNF814, ZNF839, ZNF844, ZNF85, ZNF875, ZNF92, ZNG1F, ZNHIT1, ZNRF2, ZSCAN25, ZSCAN29, ZSWIM6
